Gene lists read by software from the paper's tables and supplementary files (Rummagene). Names were converted to human gene symbols, whatever the organism studied; row order is not kept.

Genes (2204): A2M A4GALT AACS ABCA1 ABCA10 ABCB7 ABCC3 ABCC4 ABCE1 ABHD10 ABHD17C ABHD3 ABHD8 ABRAXAS1 ABRAXAS2 ABTB3 ACAP2 ACAT1 ACAT2 ACBD3 ACD ACER3 ACOT11 ACOT7 ACOX1 ACSL1 ACSL4 ACSL5 ACSM3 ACTL6A ACTR3 ACTR3B ACVR2A ADA2 ADAM15 ADAM17 ADAM28 ADAM32 ADAM7 ADAMTSL1 ADCY7 ADGRA2 ADGRE1 ADGRE2 ADGRL1 ADGRL2 ADNP ADNP2 ADORA3 ADSS2 AFF1 AFM AGBL2 AGMAT AGPAT5 AHSA1 AIRIM AK2 AK8 AKAP1 AKAP3 AKAP6 AKAP7 AKAP8 AKIRIN2 AKR1A1 AKR7A2 AKT1 AKT3 ALAS1 ALDH1A2 ALDH1B1 ALDH3A2 ALDH8A1 ALDOA ALG6 ALKBH3 ALOX5 ALOX5AP ALS2 AMDHD2 AMHR2 ANAPC13 ANGPTL6 ANKHD1 ANKMY2 ANKRD10 ANKRD40 ANKS1A ANKS3 ANLN ANOS1 ANP32B ANXA4 ANXA5 AP3M1 APAF1 APBB1IP APOBEC3F APOC1 APOE AQP10 AQP3 AR ARAP2 ARF4 ARG2 ARHGAP1 ARHGAP10 ARHGAP11A ARHGAP12 ARHGAP15 ARHGAP17 ARHGAP18 ARHGAP21 ARHGAP25 ARHGAP45 ARHGEF10L ARHGEF17 ARHGEF4 ARHGEF6 ARID4B ARIH1 ARL2BP ARL6IP1 ARL6IP5 ARMC1 ARMC7 ARMCX1 ARMCX3 ARMH1 ARPC5L ARRB2 ARRDC3 ASAP1 ASB11 ASB6 ASCC2 ASF1A ASNS ASNSD1 ASPM ATAD2B ATAD3C ATAD5 ATF3 ATF5 ATG9A ATL3 ATMIN ATOX1 ATP10D ATP13A3 ATP1B1 ATP23 ATP2B1 ATP2B4 ATP6AP1 ATP6AP2 ATP6V0D1 ATP6V0E2 ATP6V1A ATP6V1C1 ATP6V1D ATP6V1F ATP6V1G1 ATP6V1H ATP8B4 ATP9A ATPSCKMT ATXN10 ATXN2 ATXN7L1 AUH AUNIP AURKA AURKB B4GALT1 B4GALT2 BACH1 BAG2 BCAR3 BCAS1 BCAS2 BCKDHB BCL2 BCL2L11 BCL2L12 BCL3 BCLAF1 BDH1 BDNF BEND3 BEX3 BIK BIRC3 BIRC6 BKGD BLCAP BLOC1S2 BLOC1S3 BLOC1S6 BLVRB BMF BMI1 BMP2K BORA BRCA1 BRD3 BRICD5 BRIX1 BRK1 BRPF3 BSG BST1 BST2 BTAF1 BTBD7 BTD BTG1 BTG2 BUB1 BUB3 BYSL C12orf57 C12orf75 C21orf58 C2orf72 C3 C3AR1 C3orf22 C5 C5AR1 C9orf40 CA12 CA14 CA2 CABP2 CADM1 CALM3 CALML6 CALR CAMKK1 CAMTA1 CAPG CAPN15 CAPRIN1 CARD6 CARF CARHSP1 CASD1 CASP1 CASP4 CASP9 CAV1 CBFA2T2 CBFA2T3 CBFB CBL CBX3 CBX6 CCAR1 CCDC116 CCDC14 CCDC15 CCDC59 CCDC86 CCDC88B CCDC90B CCL1 CCL2 CCL5 CCNA2 CCNB1 CCNB2 CCNC CCNE1 CCNF CCNK CCNL1 CCR1 CCR4 CCSAP CCT2 CCT4 CCT5 CCT6A CCT7 CCT8L2 CD14 CD160 CD163 CD164L2 CD1D CD244 CD300A CD300LF CD302 CD320 CD36 CD38 CD46 CD52 CD53 CD63 CD70 CD82 CD83 CD84 CD86 CD9 CDC123 CDC23 CDC42EP3 CDCA2 CDCA5 CDCA7 CDH1 CDH2 CDK12 CDK2 CDK3 CDK5RAP3 CDKN2C CDON CDS2 CDT1 CEBPB CEBPD CENPA CENPE CENPF CENPK CENPO CENPQ CENPU CEP15 CEP290 CEP68 CEP70 CEP72 CERK CETN3 CFHR5 CFL2 CHAF1A CHAMP1 CHCHD7 CHD2 CHD4 CHD9 CHEK2 CHM CHMP5 CHRM1 CHRNA6 CHST11 CHST15 CHST2 CHSY1 CIAO2B CIMIP4 CITED2 CKAP2 CKAP4 CKM CKS1B CLDN17 CLEC11A CLEC4G CLIC6 CLIP1 CLN5 CLN8 CLNS1A CLPX CLSTN2 CLSTN3 CLTA CLTC CMAS CMC1 CMC2 CMTM3 CNIH4 CNN3 CNOT12 CNOT4 CNOT6 CNOT7 CNOT8 CNTNAP4 CNTRL COA7 COASY COG5 COL20A1 COL6A1 COL8A2 COLEC12 COMMD7 COMMD9 COP1 COPS3 COPS8 COQ10B COQ8A CORO1A CORO1B CORO1C COX18 COX7A2L CPNE1 CPNE3 CPPED1 CPSF2 CPSF3 CPSF4 CRBN CREB3 CREBZF CREG1 CREM CRMP1 CRTAP CRTC3 CSE1L CSF1R CSRP1 CST9L CSTB CSTF3 CTCF CTDSPL CTDSPL2 CTNNA1 CTNNAL1 CTNNB1 CTNND1 CTPS1 CTSB CTSC CTSD CTSE CTSH CTSL CTSS CTSZ CUEDC1 CUL2 CUL4A CUX1 CWC27 CWF19L2 CX3CR1 CXCL1 CXCL10 CXCL13 CXCL16 CXCL8 CXCR2 CXXC5 CYB5R4 CYBB CYFIP1 CYP1B1 CYP26A1 CYP27A1 CYRIB CYTH1 CYTH3 CYTIP D2HGDH DACH1 DAD1 DAG1 DAPK1 DARS2 DAZAP1 DBI DBP DBT DCAF12 DCAF12L1 DCAF13 DCAF8 DCK DCLRE1B DCP1A DCPS DCTN6 DCTPP1 DCUN1D4 DCUN1D5 DDIAS DDIT3 DDIT4L DDOST DDR2 DDRGK1 DDX1 DDX27 DDX46 DEDD2 DEF8 DEFB118 DEFB127 DEGS1 DENND1A DENND5A DEPDC7 DEPTOR DGKD DHCR24 DHODH DHRS3 DHX34 DHX58 DIAPH3 DIDO1 DIPK1B DKK1 DNA2 DNAAF5 DNAI2 DNAJB11 DNAJC1 DNAJC3 DNTTIP2 DOCK10 DOCK11 DOCK8 DOK1 DONSON DPM1 DPYD DPYSL3 DRAM2 DROSHA DSCC1 DTL DTX4 DTYMK DUSP1 DUSP10 DUSP4 DUSP6 DUSP8 DUSP9 DUT DYM DYNC1I2 DYNC1LI1 DYNC2I2 DYNLT1 DYNLT5 DYRK1A E2F8 EAF2 EAPP EBI3 EDC4 EDEM3 EED EEF1B2 EGR1 EHD1 EHD4 EHHADH EI24 EIF1B EIF2AK3 EIF3K EIF3M EIF4EBP2 EIF4G3 EIF6 EIPR1 ELOVL5 EMB EMC2 EMC3 EMG1 EMID1 EMILIN2 EML1 EMP1 EMP3 EMX2 ENAH ENTPD1 ENTREP3 EOGT EPB41L3 EPS8 EPSTI1 EPYC ERGIC2 ERLIN1 ERMN ESPL1 ETNK1 ETS2 ETV5 EVA1B EVI2A EVL EXO1 EXO5 EXOC1 EXOC3 EXOSC7 EXOSC8 EXOSC9 FABP3 FABP4 FADS3 FAM107B FAM120B FAM13B FAM168B FAM170A FAM184A FAM186A FAM20C FAM216A FAM221B FAM234B FAM3A FAM47C FAM89B FANCD2 FANCF FANCG FASN FATE1 FBL FBN2 FBRS FBXL12 FBXL16 FBXL18 FBXO17 FBXO41 FBXO8 FBXW2 FBXW8 FCAMR FCER1G FCHSD2 FDX2 FEM1B FGFBP1 FGG FGL1 FGR FH FIGNL1 FIRRM FKRP FLT3 FMR1 FN1 FNDC3A FNIP2 FNTA FNTB FOXD1 FOXJ2 FOXJ3 FOXP1 FRAT2 FRY FTSJ1 FUCA1 FUT4 FUT8 FXR1 FYCO1 G0S2 G3BP2 G6PD GAA GAB2 GAB3 GABARAP GABBR2 GABRB3 GABRR3 GADD45A GADD45G GADD45GIP1 GAL GAL3ST3 GALC GALM GALNT2 GAPVD1 GAR1 GARNL3 GARRE1 GBP2 GCG GCNT2 GDE1 GDI1 GEM GEMIN4 GEMIN8 GFPT1 GFRA3 GGH GHR GIMAP5 GIMAP8 GINS1 GINS2 GINS4 GIPC1 GLA GLCCI1 GLIPR2 GLMP GLRX5 GLUL GM2A GMFB GMPS GNAI2 GNB5 GNGT2 GNL3 GNL3L GNPAT GNPDA1 GNPNAT1 GNPTG GNRH2 GOLGA5 GOLGA7 GOLM1 GOLM2 GOT1 GOT2 GPAT4 GPATCH1 GPATCH4 GPC3 GPD1L GPNMB GPR160 GPR34 GPR65 GPR82 GPR83 GPX3 GPX4 GPX8 GRB10 GRB7 GRIN3A GRIPAP1 GRK7 GRN GRPEL2 GSAP GSR GSX1 GSX2 GTF2A1 GTF2E2 GTPBP2 GTPBP4 GYG1 H1-2 H2AC25 H2AX H2BC17 H2BC3 H3C10 H4C2 H4C3 H4C6 HADH HAGH HAGHL HAT1 HAVCR2 HBB HBEGF HBP1 HCK HDAC2 HDAC6 HDDC2 HEBP2 HECA HELLS HEPHL1 HERPUD1 HEXA HEXB HIBADH HILPDA HINT3 HIP1R HIRA HK1 HLA-DQA1 HLTF HLX HMBS HMGB1 HMOX1 HMX1 HNRNPA2B1 HNRNPA3 HNRNPAB HNRNPDL HNRNPF HNRNPH3 HNRNPM HNRNPU HOXA10 HPCAL1 HPDL HPRT1 HPS1 HPS4 HPS5 HRH1 HRK HSD11B1 HSD17B1 HSD17B11 HSD17B4 HSD17B6 HSPA12A HTATSF1 HYI IARS2 ICAM1 ICOSLG IDH3B IDH3G IDS IER3IP1 IFI16 IFI30 IFI44L IFI6 IFIH1 IFIT1 IFIT2 IFITM1 IFNAR2 IFNGR1 IFNGR2 IFRD2 IFT172 IFT20 IFT25 IFT74 IFT88 IGFBP2 IGFBP3 IGFBP7 IGFLR1 IKBKE IL10 IL10RA IL13RA1 IL1B IL1R1 IL1RN IL22RA2 IL27 IL2RA IL32 IL36A IL4R IL7R ILKAP ILRUN IMMT IMP3 IMPDH2 INF2 ING5 INIP INO80 INPP4B INSIG1 INTS10 INTS13 INTS3 IPO4 IQGAP1 IQGAP2 IQGAP3 IRF1 IRF2 IRF2BP1 IRF2BPL IRF8 IRF9 IRX3 IRX5 ISG15 ITGA3 ITGA6 ITGAX ITGB3BP ITGB5 ITK ITLN1 ITM2B ITM2C ITPR1 IVNS1ABP JADE1 JAK3 JPT2 JUN JUNB JUND KANK1 KAT2A KBTBD11 KCMF1 KCNE3 KCNJ1 KCNJ6 KCNN2 KCNN3 KCNN4 KCTD3 KCTD7 KDM3B KDM4A KDM4C KHDRBS1 KHDRBS2 KHDRBS3 KHSRP KIAA0513 KIAA1549 KIAA1586 KIF11 KIF15 KIF20B KIF22 KIF24 KIF2A KIF2C KIF3A KIF7 KIFBP KISS1R KIT KLF10 KLF13 KLF14 KLF2 KLHDC7B KLHDC8B KLHL5 KLHL6 KLK6 KMT5B KNTC1 KPNA2 KRT28 KRT71 KRT80 KRTAP4-7 KY KYNU L3MBTL2 LACTB LAMP5 LAPTM4A LAPTM4B LAPTM5 LARS1 LASP1 LAT LAT2 LBR LCMT2 LENG8 LEO1 LEUTX LGALS3 LGALS3BP LGALS8 LGI2 LHFPL2 LHX2 LILRB2 LIN7A LLGL2 LMBRD1 LMNB1 LNPEP LONRF2 LOXL2 LPAR4 LPCAT1 LPP LPXN LRFN4 LRIG1 LRP10 LRP5 LRP8 LRR1 LRRC25 LRRC26 LRRC8C LRRCC1 LRRK1 LRRN4 LSM8 LTO1 LY86 LY96 LYL1 LYZ LZTS2 M6PR MACF1 MACROH2A2 MAFB MAGEA1 MAGEB1 MAGEB2 MAGEH1 MAGI1 MAK16 MALSU1 MAN2B1 MAP1B MAP1LC3A MAP1LC3B MAP1S MAP3K4 MAP3K6 MAP3K8 MAP7 MAP7D1 MARCHF2 MARCHF3 MARCHF4 MARCHF7 MARCKS MARCKSL1 MARCO MARK2 MARVELD3 MATK MATR3 MAU2 MAVS MBD3 MBD4 MBNL1 MCAM MCM3 MCM4 MCM7 MCOLN2 MCU MDFIC MDH2 ME1 MEA1 MED1 MED13 MED21 MED24 MED30 MED4 MEGF8 MEGF9 MEIOB MEIS2 MELK MERTK METAP1 METAP2 METRN METTL17 METTL5 METTL9 MEX3C MFF MGA MGAT2 MGAT4B MGLL MGST1 MIF4GD MITD1 MKRN2 MLC1 MLNR MLST8 MLX MMD MMP14 MMP9 MMUT MND1 MNDA MOGAT1 MON2 MOXD1 MPC1 MPHOSPH10 MPHOSPH6 MPP1 MPPE1 MPPED2 MPV17 MRAS MRM2 MRM3 MRPL1 MRPL12 MRPL13 MRPL19 MRPL3 MRPL33 MRPL35 MRPL39 MRPL40 MRPL41 MRPL42 MRPL44 MRPL9 MRPS11 MRPS27 MRPS28 MRPS33 MRPS34 MS4A3 MS4A6A MSANTD3 MSC MSH2 MSH6 MT1E MT2A MTA1 MTERF3 MTF2 MTFR2 MTHFR MTMR14 MTMR4 MTOR MTREX MTSS1 MTUS2 MTX2 MXD4 MXI1 MYADM MYBBP1A MYC MYCBP MYCBP2 MYH1 MYH10 MYH4 MYH7B MYH8 MYO1F MYO6 MYO7B N4BP1 NAA40 NAA50 NAALAD2 NAB1 NADK2 NAE1 NANOS1 NAP1L1 NASP NAT14 NATD1 NAXE NBN NCALD NCAPD2 NCAPG2 NCBP1 NCK2 NCKAP5L NCOA1 NCOA5 NDC80 NDEL1 NDUFA5 NDUFAB1 NDUFAF1 NDUFB10 NDUFB6 NDUFC1 NDUFS3 NDUFV3 NEBL NECAB3 NEDD4 NEIL3 NEK2 NELFB NEMF NES NET1 NETO2 NFIC NFIL3 NFIX NFKBIA NFKBIE NFKBIZ NGDN NIBAN1 NIBAN2 NIBAN3 NIN NINJ1 NIPAL4 NIPSNAP2 NISCH NKG7 NKRF NKX2-5 NLRC4 NLRP5 NME4 NMI NMNAT3 NNT NOD1 NOL11 NOL7 NOL9 NOLC1 NOM1 NOP10 NOP14 NOP16 NOP58 NOTCH2 NOTCH3 NPC2 NPDC1 NPEPPS NPHP4 NPL NPTX1 NR4A3 NRARP NRBF2 NRDE2 NRIP1 NSD2 NSMCE4A NSUN2 NT5DC1 NTAQ1 NTPCR NTRK2 NUB1 NUCB2 NUCLEOLIN NUDC NUDT3 NUDT4B NUMB NUP107 NUP133 NUP153 NUP155 NUP160 NUP188 NUP205 NUP210 NUP35 NUP37 NUP50 OAF OAS1 OBI1 OCIAD2 ODC1 OGFR OIP5 OLIG1 OLIG2 OPLAH OPRK1 OPTN OR2AE1 OR3A1 ORAI3 ORC1 ORC6 OSBPL11 OSM OSTM1 OTOP3 OTUD4 OTULINL OTX2 OVCH2 OXCT1 OXGR1 P2RX4 P2RY2 P2RY8 P4HA3 PAGR1 PAIP2 PALLD PALM PANK2 PAPSS1 PAQR4 PARP1 PARP10 PARP8 PARPBP PASD1 PATZ1 PBK PCCB PCDHB5 PCF11 PCLAF PCNA PCNT PCYOX1L PCYT2 PDCD2 PDCD4 PDCD6 PDE3B PDE4DIP PDGFC PDGFRL PDHA1 PDIA5 PDIK1L PDK1 PDK4 PDLIM1 PDLIM5 PDLIM7 PDYN PEA15 PELI2 PEX7 PFAS PFDN4 PFKP PGAP3 PGBD2 PGBDF PGD PGM3 PGM5 PGP PGR PGRMC2 PHACTR3 PHETA1 PHF10 PHF13 PHF19 PHLDA1 PI4K2B PIAS3 PICALM PIF1 PIGB PIGR PIH1D1 PIK3CB PIM1 PIM3 PIR PITPNB PIWIL4 PJA1 PKMYT1 PLA2G4A PLAGL2 PLAUR PLEK PLEKHO1 PLEKHO2 PLIN2 PLK3 PLOD1 PLOD2 PLPBP PLPP6 PLXND1 PM20D2 PMVK PNKD PNN PNO1 PNPLA6 POGLUT1 POGZ POLA2 POLD1 POLD3 POLD4 POLE3 POLE4 POLG2 POLQ POLR1C POLR1D POLR1E POLR1F POLR3E POLR3H PON2 POR POU4F2 PPID PPIG PPP1CB PPP1R3F PPP2R2A PPP2R2C PPP3CC PPP6R1 PPP6R2 PPWD1 PRDX2 PRDX4 PRELID2 PRELID3B PRIM2 PRKAR1A PRKCI PRKDC PRLHR PRLR PRMT5 PRMT6 PROSER1 PRP4K PRPF4 PRPF40A PRPS2 PRTG PRTN3 PSAT1 PSD4 PSEN2 PSMA2 PSMA8 PSMC3IP PSMD7 PSME1 PSMG2 PSRC1 PSTPIP2 PTAFR PTCHD1 PTDSS1 PTGS1 PTK2 PTPN11 PTPN7 PTPRC PTPRF PTPRG PTPRO PTPRQ PTPRZ1 PUM3 PUS1 PUS7 PWP1 PWWP2A PYGL PYROXD2 QKI QPCT QPRT QTMAN R3HDM1 R3HDML RAB10 RAB11A RAB11FIP1 RAB20 RAB27A RAB2A RAB2B RAB31 RAB33A RAB3GAP1 RAB3GAP2 RAB5A RAB7A RAB9A RABEP1 RABGAP1L RABGGTB RAD1 RAD17 RAD21 RAD51 RAD51C RAD54B RALB RALY RAP2C RAPGEF6 RAPH1 RARRES1 RARRES2 RASA1 RASSF4 RAVER1 RB1CC1 RBBP7 RBBP8 RBFA RBM14 RBM15 RBM26 RBM3 RBM38 RBM47 RBP3 RCAN1 RCBTB2 RCN1 RCN2 RDH14 REEP4 RELL1 REPS2 RETSAT REXO4 RFC2 RFC3 RFC4 RFLNB RFWD3 RGCC RGL1 RGS1 RGS10 RGS18 RGS19 RGS2 RGS20 RGS6 RHBDF2 RHOBTB3 RHOT1 RILP RILPL2 RIN2 RINT1 RIOK2 RIPK2 RMI1 RMP64 RNASEH2B RND3 RNF11 RNF111 RNF13 RNF130 RNF135 RNF138 RNF167 RNF175 RNF181 RNF19A RNF220 RNF26 RNF32 RNF38 RNFT1 RNPS1 ROCK2 RORA RPA2 RPE RPF1 RPIA RPL36AL RPL39L RPRD1A RPS4Y2 RPS6KA1 RPS6KA2 RPUSD2 RRAGA RRAGC RRAGD RRM1 RRM2 RRM2B RRN3 RRP15 RRP1B RRS1 RSBN1 RSPH9 RSRC2 RSRP1 RTKN2 RTN3 RTN4 RUBCNL RUFY2 RUNX2 RUVBL1 RUVBL2 RYR2 S100A10 S100A11 S100A12 S100A7A S100A8 S100A9 S100B S100PBP S1PR2 SACS SAMD9L SAMSN1 SAMTOR SAPCD2 SART3 SASH1 SAT1 SBF2 SBNO2 SC5D SCAND1 SCCPDH SCLT1 SCMH1 SCML2 SCO1 SCP2 SCPEP1 SCRIB SCRT2 SDC2 SDSL SEC22B SEC24D SEC31A SEC61A1 SEC61B SEC62 SEH1L SELENOM SELENOW SEMA4C SEMA4D SEMA6D SEMG2 SENP1 SENP3 SENP6 SEPTIN1 SEPTIN10 SERBP1 SERINC1 SERPINA11 SERPINB8 SERPINF1 SERTAD1 SERTAD2 SESN3 SETD1B SETMAR SETX SF3A3 SFPQ SFT2D3 SGIP1 SGK3 SGO1 SH2B3 SH3BP1 SH3GL1 SH3GLB1 SH3TC1 SHANK2 SHB SHCBP1 SHMT2 SIAE SIDT2 SIGLEC14 SIGLEC9 SIMC1 SIN3B SIRPA SIRPG SIT1 SIVA1 SIX2 SKA1 SKA2 SKA3 SKP2 SLA SLAIN1 SLAMF8 SLBP SLC11A2 SLC12A6 SLC15A3 SLC16A1 SLC17A5 SLC19A1 SLC1A3 SLC22A10 SLC22A15 SLC22A6 SLC23A2 SLC25A20 SLC25A25 SLC25A28 SLC25A38 SLC26A11 SLC26A2 SLC28A1 SLC28A3 SLC29A1 SLC2A4RG SLC30A9 SLC31A1 SLC31A2 SLC35A3 SLC35D2 SLC38A1 SLC38A2 SLC38A6 SLC43A2 SLC44A1 SLC47A2 SLC49A4 SLC4A8 SLC71A1 SLC71A2 SLC7A5 SLC9A5 SLPI SMAD7 SMAP1 SMARCC1 SMARCE1 SMC2 SMC4 SMG1 SMIM14 SMIM29 SMPDL3A SMPX SMTN SMYD2 SNAP23 SNAP91 SNIP1 SNRK SNRNP25 SNRPA SNRPB SNRPD3 SNRPG SNTG2 SNW1 SNX1 SNX11 SNX15 SNX27 SNX4 SNX6 SOAT1 SOCS4 SOD1 SOD2 SORD SOWAHC SOX11 SPAG5 SPATA13 SPATA20 SPATA6 SPC25 SPDL1 SPDYC SPP1 SPRY2 SPSB4 SPTB SQOR SRARP SRD5A2 SRD5A3 SRPK1 SRRM2 SRSF1 SRSF2 SRSF3 SRSF6 SRSF7 SRSF8 SRSF9 SSB SSBP1 SSR3 SSU72 ST3GAL3 ST3GAL4 ST3GAL6 ST6GAL1 STARD13 STAT1 STEAP3 STIM1 STING1 STK25 STK3 STK32A STK38 STK39 STK40 STMN1 STOML2 STRAP STRN4 STS STX11 STX12 STX17 STX3 STX7 STXBP1 SUCLA2 SUCNR1 SURF1 SUSD1 SUSD3 SUZ12 SWAP70 SYNCRIP SYNM SYPL1 SYT7 TACC3 TACR1 TACR3 TAF1C TAF4 TAF5L TALDO1 TANK TARBP1 TARS1 TAS2R16 TBCD TBK1 TBL2 TBX2 TBX20 TCEAL1 TCEAL2 TCEAL9 TCERG1 TCF20 TCFL5 TCIM TCIRG1 TCP11L2 TDO2 TDP2 TDRD7 TEFM TENM2 TENT4B TESC TESK1 TET3 TEX15 TEX2 TEX30 TFAP2C TFAP4 TFB1M TFB2M TFDP1 TFEC TFG TGFA TGFBI TGFBR2 TGIF2 THADA THAP6 THAP8 THBS1 THBS4 THOC7 TIAL1 TIFA TIGD2 TIMELESS TIMM17A TIMM21 TIMM23 TIMP2 TIMP3 TIPARP TIPIN TK1 TLE1 TLE4 TLN1 TLR1 TLR5 TM2D2 TM2D3 TM7SF3 TMA16 TMBIM6 TMED4 TMED5 TMEM109 TMEM127 TMEM138 TMEM14C TMEM151B TMEM154 TMEM158 TMEM176A TMEM201 TMEM203 TMEM209 TMEM243 TMEM255A TMEM41B TMEM63A TMEM74B TMEM97 TMEM9B TMSB10 TMSB15A TMT1A TMT1B TMTC1 TMTC4 TNFAIP2 TNFAIP3 TNFAIP6 TNFAIP8 TNFRSF11B TNFRSF1B TNFRSF21 TNFRSF25 TNPO1 TNRC6B TOE1 TOMM40L TOP2A TOP2B TOPBP1 TOX2 TP53INP2 TPD52L2 TPP2 TPRKB TPST1 TPST2 TPX2 TRA2B TRABD TRAF5 TRAM1 TRAP1 TRAPPC11 TRAPPC14 TRAPPC2L TREM2 TRIB2 TRIM21 TRIM41 TRIP13 TRIT1 TRMT10B TRMT10C TRMT11 TRMT6 TRPC4AP TRPM8 TRPV2 TSC22D3 TSEN54 TSN TSNAX TSPAN10 TSPAN6 TSPO TST TTC7B TTK TTLL11 TTLL4 TTYH3 TUBA4A TUBB2A TUBB4B TUBB6 TUBGCP3 TUFM TWIST1 TXK TXN TXNDC9 TXNL1 TXNRD1 TYMS UAP1 UBALD2 UBAP1 UBE2E1 UBE2F UBE2G2 UBE2N UBE2R2 UBE2T UBE2V2 UBE2Z UBE4B UBL3 UBL4B UBR2 UBR5 UBR7 UBXN4 UCHL5 UCK2 UCP1 UGCG UHRF1 UHRF2 UNC119 UNC50 UNC5C UPF2 UPF3B URB1 URB2 URI1 USP1 USP16 USP18 USP33 USP38 USP9X UTP11 UTP14C UTP18 UTP4 VAPA VASP VAT1L VAV1 VAV3 VBP1 VCAM1 VCF1 VEGFB VHL VIM VLDLR VMA21 VPS11 VPS25 VPS26A VPS26C VPS45 VPS4A VPS4B VRK1 VTN VWA3B VWF WASF1 WBP2 WDHD1 WDR11 WDR12 WDR18 WDR3 WDR36 WDR4 WDR43 WDR44 WDR54 WDR73 WDR82 WDR90 WIPI1 WIPI2 WSB1 WSB2 XPO6 YAE1 YBEY YEATS4 YIF1A YIPF5 YLPM1 YRDC YWHAH YWHAQ YY1 YY1AP1 ZBED5 ZBTB44 ZC3H12C ZC3H15 ZC3H7A ZCCHC3 ZDHHC5 ZFAND1 ZFAND3 ZFHX3 ZFP36L1 ZFP62 ZFP69 ZFP91 ZFYVE16 ZFYVE19 ZIC2 ZKSCAN1 ZMIZ1 ZMYM3 ZNF101 ZNF124 ZNF134 ZNF140 ZNF142 ZNF146 ZNF189 ZNF22 ZNF273 ZNF277 ZNF32 ZNF324B ZNF358 ZNF410 ZNF461 ZNF480 ZNF521 ZNF555 ZNF569 ZNF573 ZNF586 ZNF618 ZNF644 ZNF670 ZNF680 ZNF684 ZNF691 ZNF700 ZNF703 ZNF766 ZNF778 ZNF787 ZNF8 ZNF808 ZNF92 ZNFX1 ZNHIT6 ZSCAN1 ZSCAN16 ZWINT ZYG11B ZYX
Column: 1471-2180-10-244-S1.XLSX-S1_D-Unnamed_2

Genes (7): ACTB APOE CCL2 CXCL8 POU4F2 RND3 ZFP36L1
Column: 1471-2180-10-244-S1.XLSX-S1_I-Supplemental_Table_S1_H_-_Oligonucleotide_primers_used_in_this_study

Genes (35): ANLN APOE BCL3 CCL2 CDH2 CHMP5 CTSB CTSL CXCL1 CXCL8 DUSP9 FABP4 FAM177B HELLS ITK KIFBP MRPL44 MSC MTSS1 PGR PLEKHO1 PLIN2 PSD4 PSMA8 RAB20 RORA SELENOM SKP2 SLC22A6 SMTN SOX11 SPATA6 SPP1 ZFP36L1 ZNF573
Column: 1471-2180-10-244.nxml--Gene_Symbol
Caption: function they are associated with, the protein's cellular location, and its molecular function (Table **1**)  Differentially expressed host genes modulated by C. burnetii protein synthesisCTSBCTSL1BCL3C11ORF82SOX11HELLSPGRITKDUSP9SKP2MTSS1ANLNSMTNPLEKHO1SPP1CCL2CXCL1IL8FABP4APOEPLIN2RAB20FAM177BSELMPSMA8MSCMRPL44CHMP5RORAZFP36L1ZNF573SLC22A6CDH2KIAA1279SPATA6PSD4

Paper: PMC2954873 (part 2 of 2)
